Paper: PMC6242869
Source: Rummagene, which extracts columns of genes from supplementary tables. Genes are given as human symbols even where the study used another organism, and not in the table's order.

Column: 41467_2018_7295_MOESM4_ESM.xlsx-Cronk_Csf1r-NAME; 41467_2018_7295_MOESM4_ESM.xlsx-Cronk_PLX5562-NAME
Caption: this article is available as a Supplementary Information file. The source data underlying Figs. **5**  Source Data Fig. 6a–d
Genes (87): CEACAM1, CP, PTGER4, MSR1, MYOF, SLC2A5, PLBD1, KLK8, CXCR4, ARHGAP15, SEMA4G, TMEM44, AOAH, GDF3, ATP8A2, ADAMTS1, PTPRM, JAM2, SASH1, APOE, FSCN1, TMC7, NAV3, MLPH, SLC1A3, AXL, GPR65, B3GNT8, CLEC12A, ADAMTS16, CPNE2, SALL1, LRRC39, SCUBE1, GABBR1, GEM, KLF12, JAG1, TRPS1, MRC1, DAB2, MS4A7, MYO5A, HSPB3, PLPP1, ADGB, VCAM1, REPS2, UPK1B, MRC2, MS4A4A, TMEM204, ST3GAL5, CYBB, CHST8, CDH23, AHR, KCNMA1, CD93, CRYBB1, LIPH, SORBS3, TPPP, PDE7B, ITGA4, PTGFRN, CTSE, SERPINB8, SIGLEC1, NID2, ENG, TSPAN7, SGCE, ITGB3, SALL3, KHDRBS3, TOM1L1, TSPAN18, SLC12A2, ADGRG1, LAG3, ECSCR, SPARC, MS4A14, TLR8, LAYN, PF4

Column: 41467_2018_7295_MOESM4_ESM.xlsx-Cronk_WBI-NAME
Caption: this article is available as a Supplementary Information file. The source data underlying Figs. **5**  Source Data Fig. 6a–d
Genes (88): VCAM1, CPNE2, KCNMA1, SORBS3, PF4, CEACAM1, JAG1, GDF3, MRC2, ADGB, MS4A4A, CTSE, TLR8, SERPINB8, SCUBE1, AOAH, TSPAN18, HSPB3, SGCE, TMEM204, TPPP, TRPS1, GEM, PDE7B, ECSCR, NAV3, TMEM44, ATP8A2, CRYBB1, MYOF, DAB2, GABBR1, MYO5A, PTPRM, LIPH, KHDRBS3, FSCN1, MRC1, PLBD1, SEMA4G, ENG, ST3GAL5, SALL1, MS4A14, MLPH, SALL3, LRRC39, AXL, NID2, AHR, IQGAP2, CD93, CYBB, ITGB3, PLPP1, PTGFRN, JAM2, SPARC, UPK1B, APOE, KLK8, CXCR4, SLC1A3, TSPAN7, B3GNT8, CHST8, REPS2, ITGA4, SLC12A2, CP, ADAMTS16, PTGER4, CLEC12A, ADAMTS1, MS4A7, SLC2A5, CDH23, GPR65, ADGRG1, LAYN, SIGLEC1, MSR1, LAG3, TMC7, TOM1L1, SASH1, KLF12, ARHGAP15

Column: 41467_2018_7295_MOESM7_ESM.xlsx-Sheet1-Upstream_Regulator
Caption: Source Data Fig. 7b
Genes (40): THRB, MAP4K4, ACKR2, ITGB1, PARP9, MYD88, MAPK1, PROC, STING1, PAF1, SOCS1, ASCL1, RUNX3, AKT1, SMARCA4, THRA, NQO1, STAT1, TRIM24, LIPE, EBF1, IRF3, COL18A1, CD44, CXCL8, IFNG, NEDD9, NGF, HOXC6, ZBTB16, HOXC8, PTPN6, BGN, PLAG1, TRAF2, TGM2, IRF7, IL10RA, PRL, ZNF106
